Gene lists read by software from the paper's tables and supplementary files (Rummagene). Names were converted to human gene symbols, whatever the organism studied; row order is not kept.

Genes (9): CD34, CD4, CD68, CD8A, MLH1, MSH2, MSH6, PMS2, PTPRC
Column: MCO2-6-e70275-s001.docx-0-Target

Paper: PMC12231051
